Source: Rummagene, which extracts columns of genes from supplementary tables. Genes are given as human symbols even where the study used another organism, and not in the table's order.

Genes (5): CD274, CD80, CD86, CTLA4, PDCD1LG2
Column: main.nxml--Molecule
Caption: increased after incubation of cells with IFNβ as shown by RNAseq and flow cytometry (**Table 2**)  IFNβ upregulates PD-1 and PD-L1 mRNA expression in NK cellsControlPD-1PD-L1PD-L2CTLA-4CD80CD86

Paper: PMC6617170
